Paper: PMC11687005
Gene lists read by software from the paper's tables and supplementary files (Rummagene). Names were converted to human gene symbols, whatever the organism studied; row order is not kept.

Column: 40364_2024_Article_711.nxml-Table_1-cathepsin
Genes (15): CTSW CTSV CTSB CTSF CTSA CTSK CTSS CTSH CTSC CTSO CTSL CTSE CTSD CTSG CTSZ
